Paper: PMC3707906
Source: Rummagene, which extracts columns of genes from supplementary tables. Genes are given as human symbols even where the study used another organism, and not in the table's order.

Column: pone.0070281.nxml--Unnamed_0
Caption: Germany and used for the verification of IL-20R1 and IL-10R2 transcription after cDNA synthesis (**Tab. 1)**  Oligonucleotide primers and probesGAPDHGFPGST (His)IL-20R1IL-10R2IRF-1SOCS-3
Genes (5): IL10RB GAPDH SOCS3 IL20RA IRF1
